Paper: PMC11137382
Gene lists read by software from the paper's tables and supplementary files (Rummagene). Names were converted to human gene symbols, whatever the organism studied; row order is not kept.

Column: mmc8.xlsx-Sheet1-TF
Genes (45): AR BCL6 DUX4 EBF2 EGR1 ERG ETS2 FOXA1 FOXO1 FOXP3 GATA3 GATA4 GRHL2 IRF6 JUN KLF17 KLF4 MECP2 MEF2A MEF2D MYC MYOD1 NR1H2 NR1H3 NR1I3 NR4A1 POU2F3 PPARA PRDM16 RARG RUNX1 SALL4 SOX2 SPI1 SRF TCF21 TCF7 TP63 TRPS1 ZBTB1 ZFP57 ZNF296 ZNF611 ZNF91 ZSCAN4
